Paper: PMC8042271 (part 6 of 8)
Source: Rummagene, which extracts columns of genes from supplementary tables. Genes are given as human symbols even where the study used another organism, and not in the table's order.

Column: Table_1.xlsx-Goblet_IPFvSSC-Unnamed_0
Caption: Click here for additional data file
Genes (1907): AARS1 ABCA13 ABCA5 ABCC3 ABCC6 ABCE1 ABHD11 ABHD13 ABI2 ABT1 ACAA2 ACACA ACADM ACER3 ACSL1 ACSL4 ACSL5 ACTL6A ACTR10 ACTR1B ACYP1 ADAM17 ADCY9 ADGRE5 ADGRF1 ADGRF5 ADIPOR2 ADK ADORA2B ADRA2A ADSS2 AEN AFF1 AGL AGO1 AGO2 AHCTF1 AHDC1 AIDA AKAP11 AKAP17A AKIP1 AKIRIN1 AKIRIN2 AKR1C1 AKR1C2 AKT1S1 ALAS1 ALDH16A1 ALDH1A1 ALDH1A3 ALDH3A2 ALDH3B1 ALDH3B2 ALDH9A1 ALDOA ALG13 ALG2 ALKBH3 ALPL AMD1 ANAPC7 ANG ANKFY1 ANKRD17 ANKRD26 ANKRD28 ANKRD37 ANKRD40 ANKRD50 ANOS1 ANP32A ANXA1 ANXA4 AOPEP AP1M2 AP1S3 AP5M1 API5 APOBEC3C APOC1 APOD APOL1 APTX AQR ARAP2 ARF3 ARFGAP1 ARFGEF1 ARG2 ARHGAP1 ARHGAP12 ARHGAP18 ARHGAP23 ARHGAP24 ARHGAP29 ARHGAP30 ARHGAP35 ARHGAP42 ARHGAP8 ARHGEF35 ARHGEF7 ARID2 ARID5B ARL16 ARL4C ARL5A ARMC1 ARMH3 ARSA ARV1 ASAH1 ASH1L ASMTL ASPH ASXL2 ATG10 ATG16L1 ATG4D ATM ATMIN ATP10A ATP11B ATP12A ATP13A1 ATP13A2 ATP2A2 ATP2A3 ATP2B1 ATP2C1 ATP5ME ATP9A AVL9 AXIN2 AZGP1 B3GALNT2 B3GALT6 B3GNT3 B3GNT7 B4GALT1 B4GALT5 B9D1 BACE2 BAG4 BAG5 BAIAP2L1 BAMBI BANF1 BASP1 BATF BAZ1B BBC3 BBX BCAM BCAR1 BCAT2 BCL2L12 BCL2L2 BCL3 BCL6 BCL7C BCLAF1 BECN1 BEND7 BEX5 BFAR BHLHE40 BIRC3 BIRC6 BKGD BLOC1S6 BLTP1 BMAL1 BMI1 BMP3 BPGM BPIFA1 BRAT1 BRCC3 BRD3 BRD9 BRI3 BRI3BP BRIX1 BRPF3 BSDC1 BSPRY BST2 BTBD6 BTG1 BZW1 BZW2 C11orf24 C11orf71 C12orf57 C12orf75 C18orf32 C1GALT1 C1QA C1R C1orf198 C1orf56 C2 C21orf91 C2orf69 C2orf76 C3 C3orf52 C4BPA C5orf15 C6orf136 C6orf141 C6orf89 C8orf82 CAB39 CALM2 CALU CAMK2G CAMKK2 CAMSAP3 CANT1 CAPN7 CARD16 CARHSP1 CARM1 CARS2 CASD1 CASK CASP3 CAT CAV2 CBR3 CBY1 CCDC174 CCDC32 CCDC34 CCDC57 CCDC66 CCDC68 CCDC97 CCHCR1 CCL18 CCN2 CCND2 CCND3 CCNG2 CCNJL CCNT1 CCNT2 CCP110 CCPG1 CCT6A CCZ1 CCZ1B CD276 CD302 CD38 CD40 CD46 CD47 CD52 CD58 CD9 CD99 CDC14B CDC16 CDC37L1 CDC42 CDC42BPA CDC42BPB CDC42EP2 CDC42SE1 CDC42SE2 CDC50B CDC5L CDC73 CDH1 CDK12 CDK19 CDK6 CDKN1C CDKN2AIP CDR2 CEBPD CEBPZOS CENPV CEP20 CEP350 CEP63 CEP95 CERS4 CFAP20 CFAP97 CFB CFD CFL2 CFTR CHCHD3 CHD1 CHD3 CHD9 CHID1 CHL1 CHM CHMP1B CHMP4C CHMP7 CHORDC1 CHP2 CHPF2 CIBAR1 CINP CIRBP CITED2 CITED4 CIZ1 CLCF1 CLDN10 CLDN8 CLEC11A CLEC2B CLIC3 CLIP1 CLU CMBL CMC1 CMTM7 CNIH1 CNIH4 CNKSR3 CNN3 CNOT3 CNOT4 COA1 COA5 COA8 COBL COBLL1 COIL COMMD10 COMMD5 COPB2 COPRS COPS4 COPS7A COPS8 COQ5 COQ8B COTL1 COX20 COX7A2L COXFA4L3 CPEB4 CPNE2 CPNE3 CPSF1 CPT1A CRBN CREB1 CREBL2 CREBRF CREM CRIM1 CRIP2 CRISP3 CROT CRYBG1 CS CSKMT CSNK1G1 CSNK1G3 CSNK2B CTDSP1 CTDSP2 CTNNB1 CTNNBIP1 CTNNBL1 CTSS CTSZ CUL5 CUTA CWC22 CX3CL1 CXCL6 CYB5D2 CYB5R4 CYBC1 CYFIP1 CYP1B1 CYP24A1 CYP2A13 CYP2F1 CYP2J2 CYP4B1 CYP4X1 DALRD3 DAPK3 DAPP1 DARS1 DBP DBT DCAF12 DCAF13 DCLRE1C DCP2 DCTN5 DCUN1D3 DCXR DDI2 DDIT4 DDX1 DDX39A DDX39B DDX3X DDX41 DDX50 DDX56 DEAF1 DEDD2 DEF8 DEGS1 DENND11 DENND2C DEPP1 DEPTOR DGKD DGKZ DHCR24 DHPS DHRS1 DHRS4 DHRS7B DHRS9 DHTKD1 DHX15 DHX40 DHX9 DICER1 DIPK2A DIS3 DIS3L2 DLD DLG5 DLST DMAC2 DMAP1 DMD DMKN DMTN DMWD DMXL1 DNAAF2 DNAJB1 DNAJB14 DNAJB9 DNAJC12 DNAJC13 DNAJC8 DNALI1 DNASE2 DNM1L DOCK7 DPCD DPM1 DPP3 DPP9 DPYSL3 DR1 DRAM1 DRAM2 DRAP1 DSP DST DSTYK DTNB DTNBP1 DTX4 DUOX1 DUS1L DUSP1 DUSP11 DUSP16 DUSP2 DUSP22 DUSP4 DUSP5 DUSP6 DUSP8 DUT DYM DYNC2LI1 DYNLT3 DYRK1B DYRK2 E2F4 EAF1 EAPP EBNA1BP2 ECH1 ECI2 EDEM2 EDN1 EDN2 EEF1AKMT2 EEF2K EFHD2 EFNA5 EFS EGFR EHBP1L1 EHD1 EHD2 EHMT2 EIF1AY EIF1B EIF2B1 EIF4G3 EIPR1 ELK4 ELOVL1 ELP5 EMB EML4 ENDOD1 ENDOG ENO1 ENOSF1 ENPP4 ENTPD4 EP400 EPAS1 EPB41L5 EPM2AIP1 EPN1 EPS8 ERAP1 ERAP2 ERBB3 ERF ERICH1 ERLIN1 ERLIN2 ERP27 ERRFI1 ESRP2 ESYT2 ETV3 EVA1C EVI5 EWSR1 EXD3 EXOC3 EXOSC6 EXOSC7 EXPH5 F3 FA2H FAABTP FABP4 FAF2 FAHD2A FAM107B FAM13A FAM168B FAM174B FAM20A FAM20B FAM217B FAM221A FAM32A FAM3A FAM3C FAM53B FARSA FASN FASTKD4 FBLIM1 FBLN1 FBXL12 FBXL17 FBXL20 FBXO2 FBXO21 FBXO32 FBXW4 FCGBP FEM1B FERMT1 FERMT2 FGD6 FGFBP1 FIBP FIP1L1 FIS1 FKBP11 FLCN FMR1 FN1 FNTA FOS FOXA2 FOXC1 FOXO3 FOXP2 FOXP4 FOXQ1 FRA10AC1 FRAT2 FRMD8 FSTL1 FTSJ1 FUBP1 FUBP3 FUCA1 FUOM FUT2 FXN FXYD3 FXYD5 FZD3 G3BP2 GAA GABRP GADD45G GAK GALM GALNT10 GALNT12 GALNT2 GALNT3 GALNT5 GAMT GAN GANAB GAPVD1 GAR1 GAS6 GATA6 GATAD1 GBF1 GBP1 GBP2 GBP3 GCH1 GCLC GDF15 GDI1 GEM GEMIN6 GET1 GFER GGA2 GGT5 GKAP1 GLIPR2 GLOD4 GLRX2 GLT8D1 GMNN GMPPB GNAI1 GNB5 GNL3 GNPAT GOLGA5 GOLGA8B GOLM2 GOLT1B GOT1 GPALPP1 GPATCH8 GPBP1 GPC4 GPN3 GPR107 GPRC5C GPT2 GRB2 GRB7 GRHL2 GRTP1 GSDMC GSE1 GSTA4 GTF2A1 GUSB H1-0 H2BC5 H4C3 H6PD HACD2 HACD4 HADHB HAGH HARS1 HAT1 HAUS1 HBB HBS1L HCAR2 HCCS HDAC11 HDAC7 HDDC2 HDDC3 HECTD4 HELZ HELZ2 HERPUD1 HEXD HEXIM1 HGS HIF1A HIGD1A HILPDA HIVEP2 HLA-B HLA-DPA1 HLA-DPB1 HLA-DQA1 HLA-DQB1 HLA-DRB5 HMBOX1 HMBS HMGB2 HMGCL HMGN3 HNRNPA1L3 HNRNPD HNRNPDL HNRNPH1 HNRNPH2 HNRNPLL HNRNPR HNRNPU HOMER1 HP HP1BP3 HPCAL1 HPRT1 HPS1 HPS4 HRH1 HS1BP3 HSBP1L1 HSD17B11 HSD17B8 HSPA1A HSPH1 HTATSF1 HUS1 IBTK ICAM1 ICAM3 ICE1 ICE2 IER2 IER3 IFFO2 IFI27 IFI27L2 IFI44 IFITM2 IFNAR1 IFNAR2 IFRD1 IFT20 IFT22 IFT27 IFT38 IGF2BP2 IGFBP2 IGFBP3 IGFBP5 IGFBP7 IKZF2 IL18 IL32 IL33 IL6 IMP3 INAVA INF2 ING1 ING3 INO80C INPP1 INSIG2 INTS10 IP6K2 IQCB1 IQCK IRF1 IRF9 IRS1 IRS2 IRX2 IRX5 ISCA2 ISY1 ITCH ITGAE ITGAV ITGB1BP1 ITGB2 ITGB3BP ITGB6 ITGB8 ITPK1 ITPKC IVNS1ABP IWS1 JARID2 JKAMP JMJD6 JPT1 JUN JUND KAT8 KAZN KCMF1 KCNE3 KCNK1 KCNK5 KCTD10 KCTD3 KCTD6 KDF1 KDM1A KDM3A KDM4A KDM4B KDM5A KEAP1 KHSRP KIAA0040 KIAA0930 KIAA1217 KIF3B KIF5B KIFBP KITLG KLF13 KLF16 KLF2 KLF6 KLF7 KLF9 KLHDC10 KLHDC3 KLHL2 KLHL23 KLK10 KLK12 KMT2E KPNA1 KRABD5 KRCC1 KREMEN1 KRT17 KRT5 KRTAP3-1 KSR1 KYNU LAG3 LAPTM4A LARP4 LARP6 LBH LCN2 LCOR LDOC1 LEPROTL1 LETM1 LIF LIFR LIMCH1 LIMD1 LIN7B LIPA LMCD1 LMNA LMTK2 LMTK3 LONP1 LONRF1 LPAR1 LPAR2 LPAR6 LPGAT1 LPIN1 LPIN2 LRCH3 LRG1 LRP6 LRRC1 LRRC23 LRRC26 LRRC42 LRRC61 LRRCC1 LSM5 LTBP3 LTF LTV1 LUC7L2 LURAP1L LY6D LYNX1 LYPD2 LYRM2 LYRM4 LYZ LZTFL1 MAGEH1 MAIP1 MALL MALT1 MAML1 MAN1B1 MANBAL MANF MAOA MAP2K1 MAP3K20 MAP3K7 MAP3K8 MAP4K3 MAP4K5 MAP7D1 MAPK1 MAPK1IP1L MAPK9 MAPKAPK3 MARVELD2 MAT2A MB MBIP MBOAT2 MBP MBTPS1 MCTP1 MCTP2 MCTS1 MDK MDM4 MEAF6 MED13 MED19 MED21 MED28 MED8 MEF2D MEGF9 MESD MESP1 MET METRN METTL15 METTL16 METTL21A METTL25B METTL26 MEX3C MFN1 MFSD1 MFSD6 MGAT2 MGAT4A MGLL MGP MIB1 MIB2 MICA MICU2 MID1 MIDEAS MIF MIGA1 MISP MITD1 MITF MKLN1 MKNK2 MLEC MLLT6 MMP7 MOB1A MOGS MON2 MOV10 MPC2 MPV17 MPZL2 MRNIP MRPL11 MRPL15 MRPL19 MRPL2 MRPL23 MRPL24 MRPL30 MRPL35 MRPL36 MRPL4 MRPL47 MRPL50 MRPS18B MRPS28 MRTFB MRTO4 MS4A8 MSLN MSMB MSN MSRA MT-ATP6 MT-ND1 MT-ND2 MT-ND3 MT-ND4L MT1E MT2A MTFMT MTMR6 MTX1 MUC15 MUC20 MUC5AC MUCL1 MX1 MYCBP MYLIP MYO1B MYO5C MYOF MZT2A MZT2B N4BP1 NAA25 NAA35 NAB1 NACA2 NAGA NAP1L4 NAPRT NAT9 NBEA NBEAL1 NBL1 NCKAP5L NCLN NCOR2 NDFIP2 NDRG1 NDRG3 NDST1 NDUFAF1 NDUFAF4 NECAB3 NEIL2 NELFA NFE2L2 NFIL3 NFIX NFKBIL1 NFX1 NFYB NHERF2 NHLRC2 NHSL2 NIBAN1 NIFK NIPA2 NIPAL2 NISCH NIT1 NKAPD1 NKIRAS2 NMD3 NME7 NMI NMT1 NNMT NNT NOP16 NOP58 NPAS2 NPDC1 NPEPL1 NPM3 NR1D1 NR4A2 NRAS NRDC NRIP1 NRP1 NRP2 NSA2 NSD2 NSF NSL1 NSMCE4A NSUN2 NT5E NTAN1 NTN1 NUCB1 NUDCD3 NUDT14 NUDT3 NUDT8 NUP214 NUP42 NUP54 NUP88 NUP98 NUPR1 NXF1 OAF OAS1 OAT OCIAD1 ODC1 OPA1 OPHN1 OPTN OSBPL8 OSER1 OSGIN2 OSMR OVOL1 OVOL2 OXCT1 P4HA2 P4HTM PACS1 PAK4 PALMD PARD3B PARP14 PARP4 PARP8 PATJ PATZ1 PAX9 PAXBP1 PBDC1 PBRM1 PCBP4 PCCA PCCB PCF11 PCGF2 PCGF3 PCGF5 PCM1 PCMTD2 PCSK5 PDCD7 PDCL3 PDE12 PDE4D PDE8A PDGFA PDGFC PDHB PDK4 PDLIM4 PDP1 PDS5A PDZD8 PDZK1IP1 PER1 PEX10 PEX39 PFKL PFN2 PGGHG PGM1 PGM3 PGRMC2 PHF1 PHF10 PHF23 PHF3 PHKG1 PHLDA1 PHLDA3 PHYKPL PI3 PI4KB PIAS2 PIAS3 PIGH PIGK PIGX PIK3C3 PIK3IP1 PIK3R3 PILRB PIM1 PITPNA PITPNC1 PITX1 PKIB PKIG PKN1 PKN2 PLAAT4 PLAGL1 PLAGL2 PLAU PLAUR PLEC PLEKHA2 PLEKHA7 PLEKHG3 PLGRKT PLIN3 PLK2 PMEPA1 PML PMM1 PMPCA PNO1 PNPT1 POGK POLG POLG2 POLR1C POLR1D POLR1F POLR2A POLR2B POLR2G POLR2M POMGNT1 POMGNT2 POP5 POR PPA2 PPID PPIP5K2 PPME1 PPP1R14B PPP1R14C PPP1R2 PPP1R3B PPP1R9A PPP2R2D PPP2R5C PPP3R1 PPP4R3A PPP4R3B PPT1 PRDM1 PREP PRKAB1 PRKACA PRKAR2B PRKCI PRKCZ PRKD3 PRKRIP1 PRMT2 PRPF31 PRPS1 PRR14L PRR15L PRRG4 PRSS23 PRXL2C PSCA PSD3 PSIP1 PSMA2 PSMA4 PSMC2 PSMD6 PSME4 PSMF1 PSMG1 PTAR1 PTBP3 PTGFRN PTGS2 PTK7 PTN PTPN11 PTPRE PTPRZ1 PTRH2 PUSL1 PWWP2A PYROXD1 QSER1 R3HDM4 RAB11B RAB25 RAB31 RAB32 RAB34 RAB35 RAB38 RAB3D RAB40B RABL2B RAD9A RALB RALGAPA1 RAMAC RAMP1 RANBP3 RANBP9 RAP1B RAP2B RAPGEF1 RAPH1 RARA RARRES1 RASAL2 RASD1 RASEF RASSF6 RASSF9 RBBP7 RBBP8 RBBP9 RBIS RBL2 RBM10 RBM12 RBM18 RBM22 RBM27 RBM3 RBM33 RBM4 RBM42 RBM47 RBM5 RBMS3 RBMX RBMXL1 RCAN1 RCC1 RCC2 RCE1 RCHY1 RCOR1 RDH13 REC8 REEP3 REEP6 RELA RETREG3 REXO4 RFK RFNG RFX2 RGMB RGP1 RGS17 RHBDF1 RHNO1 RIC3 RIMKLB RIMS1 RIN2 RIPK4 RIT1 RITA1 RLIM RND1 RNF135 RNF187 RNF220 RNF24 RNF34 RNF38 RNF5 RORA RORC RP1 RPA1 RPA2 RPF2 RPL23 RPL37 RPL37A RPL38 RPL5 RPP25 RPP30 RPP38 RPS10 RPS11 RPS16 RPS20 RPS26 RPS29 RPS4Y1 RPS6KA5 RRAD RRAGA RRAGD RREB1 RRM2B RRP1 RRP36 RRS1 RSL24D1 RSRC1 RTN2 RTN3 RTN4 RUFY1 RUNDC1 RUVBL1 S100A13 S100PBP SAA1 SAA2 SACK1A SAMD1 SAP30 SAR1A SAR1B SASH1 SBNO1 SCAF8 SCAMP1 SCARA3 SCD SCD5 SCFD1 SCGB3A2 SCNM1 SCNN1A SCP2 SCYL2 SDAD1 SDC4 SDE2 SDF2L1 SDR16C5 SDR39U1 SEC11C SEC23B SEC23IP SEMA3E SEMA4A SENP2 SEPHS2 SERPINA1 SERPINB5 SERPINF1 SERPINF2 SERPING1 SERPINH1 SERTAD2 SERTAD4 SESN3 SETD2 SETD3 SETD9 SETX SFN SFSWAP SFT2D2 SFTPA1 SFTPA2 SFTPC SGCE SGK3 SGMS2 SH2D4A SH3GLB2 SH3PXD2B SHC1 SHISA2 SHLD2 SIAH1 SIAH2 SIGIRR SIK2 SIL1 SIN3A SIPA1L1 SIPA1L3 SIRAL2 SIRT1 SIRT2 SIX1 SIX4 SKI SKP1 SLBP SLC10A3 SLC11A2 SLC12A2 SLC12A7 SLC16A11 SLC16A3 SLC16A5 SLC16A7 SLC16A9 SLC17A5 SLC20A1 SLC25A12 SLC25A23 SLC25A24 SLC25A26 SLC25A38 SLC25A44 SLC25A46 SLC25A5 SLC27A2 SLC27A3 SLC2A1 SLC30A1 SLC30A5 SLC30A9 SLC33A1 SLC33A2 SLC34A2 SLC35A2 SLC35C1 SLC35D2 SLC39A4 SLC39A8 SLC3A2 SLC43A3 SLC45A4 SLC4A11 SLC4A7 SLC5A1 SLC5A5 SLC60A1 SLC6A6 SLC7A2 SLITRK6 SLMAP SLU7 SMAD1 SMAD3 SMARCA5 SMARCD2 SMARCD3 SMC4 SMC5 SMCO4 SMIM22 SMIM29 SMIM30 SMIM8 SMS SMU1 SMURF2 SNAP23 SNAP29 SNAPC1 SND1 SNRNP25 SNRNP40 SNRPB2 SNX14 SNX4 SOCS2 SOD3 SORD SOS1 SOX2 SOX4 SOX5 SP1 SP3 SPART SPATA13 SPATA20 SPDEF SPECC1 SPIN1 SPINK5 SPPL2B SPRED1 SPRED2 SPRYD3 SPRYD4 SPTLC1 SPTY2D1 SRD5A1 SREK1IP1 SRFBP1 SRSF3 SRSF6 SRSF7 SSBP2 SSH1 SSH3 SSR3 SSR4 ST3GAL1 ST7 ST8SIA4 STAG2 STARD3NL STARD7 STAT1 STAU2 STEAP1 STEAP2 STEAP3 STEAP4 STIM1 STK11 STK16 STK25 STK3 STK38L STN1 STRN STRN4 STX6 SUPT16H SUSD2 SVBP SYBU SYNJ2 SYPL1 SYT8 SYTL1 SYTL2 TAF1 TAF1D TANC1 TANC2 TAOK2 TAOK3 TASOR TBC1D1 TBC1D16 TBC1D20 TBC1D23 TBC1D2B TBC1D9B TBCC TBCD TCEA3 TCEAL3 TCEAL4 TCF25 TCF7L1 TCIRG1 TCN2 TCTN1 TEAD1 TEN1 TENT2 TENT5C TESK1 TEX264 TFAP2C TFE3 TFRC THAP11 THAP12 THAP5 THOC3 TICAM1 TIMM10 TIMM23 TIMM44 TIMM9 TIMP1 TINAGL1 TIPARP TIPIN TIPRL TKT TLCD3A TLE3 TLK2 TLR5 TM2D3 TM7SF2 TMA16 TMCO1 TMCO4 TMEM107 TMEM115 TMEM126B TMEM128 TMEM150C TMEM167B TMEM176A TMEM190 TMEM203 TMEM220 TMEM42 TMEM43 TMEM60 TMEM68 TMEM87B TMSB10 TMX1 TNC TNFAIP3 TNFRSF10A TNFRSF12A TNFRSF1A TNFSF12 TNRC18 TNS4 TOB2 TOMM40 TOP2B TOX3 TPBG TPD52L2 TPGS1 TPM2 TPP1 TPRA1 TPST2 TPT1 TRAF7 TRAPPC12 TRAPPC4 TRAPPC6A TRAPPC6B TRAPPC8 TRIAP1 TRIB1 TRIM26 TRIM29 TRIM5 TRIOBP TRIQK TRMT10C TRPC4AP TRPT1 TSEN15 TSEN54 TSFM TSGA10 TSNAX TSPAN12 TSPAN15 TSPAN31 TSPYL1 TSPYL2 TSR2 TSR3 TSSC4 TTC19 TTC3 TTF1 TTYH3 TUBB2A TUBG1 TWF2 TXLNA TXNDC9 TXNIP TXNL4A TXNRD1 TXNRD2 TYMP TYROBP TYSND1 UBA1 UBALD2 UBE2D4 UBE2E2 UBE2G1 UBE3A UBE4A UBFD1 UBLCP1 UBN1 UBP1 UBQLN2 UBR1 UBR4 UBTD1 UBXN2A UBXN7 UCHL5 UCK1 UCP2 ULK3 UMPS UNC45A UQCC4 UQCRHL URB1 URI1 URM1 UROD USO1 USP12 USP25 USP33 USP39 USP46 UTP18 UVSSA UXS1 VAPB VEGFB VKORC1L1 VMA22 VMO1 VPS13A VPS13C VPS26C VPS29 VPS35L VPS36 VPS41 VPS4A VPS54 VSIR VSTM2L VTCN1 WARS1 WASHC1 WASHC3 WASL WDFY2 WDR18 WDR46 WDR54 WDR59 WDR70 WDR74 WDR83 WDTC1 WHR1 WIPI1 WLS WTAP WWC1 WWP2 XAB2 XPR1 XRN1 XRN2 YDJC YEATS4 YES1 YLPM1 YPEL3 YRDC YTHDC2 YTHDF1 YWHAG ZBTB1 ZBTB10 ZBTB16 ZBTB21 ZBTB43 ZBTB7B ZBTB7C ZC3H4 ZC3H7A ZCCHC7 ZCCHC9 ZDHHC21 ZFAND2A ZFAND3 ZFP36L1 ZFR ZG16B ZMAT1 ZMAT5 ZMPSTE24 ZMYM4 ZMYM5 ZNF121 ZNF146 ZNF165 ZNF24 ZNF264 ZNF302 ZNF326 ZNF362 ZNF395 ZNF431 ZNF440 ZNF552 ZNF587 ZNF609 ZNF638 ZNF639 ZNF654 ZNF664 ZNF703 ZNF721 ZNF750 ZNF800 ZNF90 ZNF91 ZNG1A ZNHIT6

Column: Table_1.xlsx-Endothelial_IPFvSSC-Unnamed_0
Caption: Click here for additional data file
Genes (1718): A4GALT AAK1 ABCB1 ABCC4 ABCE1 ABCG2 ABI1 ABI2 ABI3BP ABLIM3 ACADM ACAT1 ACE ACIN1 ACKR1 ACLY ACOT7 ACP5 ACSL3 ACSL4 ACSL5 ACTB ACTN4 ACTR10 ACTR2 ACTR3 ACTR6 ACYP1 ADAM10 ADAM9 ADAMTS4 ADAMTS6 ADARB1 ADD3 ADGRF5 ADGRG6 ADGRL2 ADGRL4 ADM ADM5 ADNP ADRB1 ADRM1 ADSS2 AFAP1 AFAP1L1 AFF1 AFTPH AGFG1 AGO2 AGPAT1 AGPS AHCTF1 AHNAK AIG1 AIMP2 AK6 AKAP11 AKAP8 AKAP9 AKIP1 AKR1C3 AKT1 ALAS1 ALCAM ALG2 ALOX5AP ALPL AMFR AMZ2 ANAPC15 ANGPT2 ANGPTL4 ANKH ANKLE2 ANKRD10 ANKRD28 ANKRD50 ANO6 ANP32A ANP32E ANXA2 ANXA2R ANXA3 ANXA5 AOPEP AP3B1 APBB2 APC API5 APIP APOC1 APOE APOL1 APOL2 APOL3 APOL6 APPL1 ARAP3 ARCN1 AREG ARF4 ARFGEF1 ARHGAP18 ARHGAP21 ARHGAP23 ARHGAP29 ARHGAP5 ARHGEF10 ARHGEF12 ARHGEF3 ARL1 ARL14EP ARL3 ARL6IP5 ARL6IP6 ARL8A ARL8B ARMC1 ARMCX1 ARMCX3 ARMCX6 ARPC5 ARPP19 ARRDC1 ARRDC3 ASAH1 ASAP2 ASCC3 ASXL1 ASXL2 ATF2 ATF3 ATG3 ATG4A ATL3 ATOH8 ATP11A ATP11C ATP13A3 ATP2B4 ATP5MF ATP6AP1 ATP6AP2 ATP6V0D1 ATP6V1A ATP8B1 ATRX ATXN2 ATXN7L3B AZIN1 B3GAT3 BACH1 BAG5 BATF2 BAZ1A BAZ2B BCAM BCAP29 BCAR3 BCL2L1 BCL7C BDP1 BEX3 BEX5 BGN BIRC2 BIRC3 BIRC6 BLOC1S4 BLTP1 BMPR2 BMS1 BNIP2 BOD1L1 BRD10 BROX BST2 BTBD10 BTG1 BTN3A3 BTNL9 C11orf96 C19orf33 C1GALT1C1 C1QA C1QB C1R C1RL C1S C1orf21 C1orf35 C2CD4B C5orf24 C9orf78 CA4 CAB39 CADM3 CADPS2 CALCOCO2 CALCRL CALM1 CALU CAMK2D CAMSAP2 CAND1 CANX CAP1 CAPN2 CAPRIN1 CARD8 CASKIN2 CASP3 CASP8AP2 CAST CAVIN1 CBFB CBL CBLB CBR1 CBR3 CBX3 CBX5 CCDC186 CCDC3 CCDC50 CCDC6 CCDC68 CCDC88A CCL18 CCN1 CCN2 CCNC CCND1 CCNDBP1 CCNK CCNL2 CCPG1 CCSER2 CD109 CD164 CD274 CD2AP CD320 CD34 CD40 CD46 CD52 CD55 CD58 CD68 CD74 CD9 CD93 CDC16 CDC25B CDC40 CDC42BPA CDC42BPB CDC42EP1 CDC42EP5 CDC50A CDH5 CDK13 CDK17 CDKN1A CDKN1B CDKN1C CDS2 CEBPD CEBPG CEBPZOS CENPC CEP112 CEP170 CEP290 CEP350 CERT1 CFAP20 CFAP97 CFI CHCHD1 CHCHD10 CHD1 CHM CIITA CISD2 CITED4 CKLF CLCN3 CLDN11 CLDND1 CLIC3 CLIC4 CLINT1 CLIP1 CLK4 CLN5 CLOCK CLPX CLSTN1 CLTB CLTC CMTM3 CNDP2 CNKSR3 CNOT1 CNOT6L CNST CNTNAP3B COA5 COBLL1 COL15A1 COL4A1 COL4A2 COL6A2 COMMD10 COMMD5 COMMD8 COPB1 COPS2 COPS4 COPS7A CORO1C COX14 COX7A1 COX7B CPE CPEB4 CPNE2 CPNE3 CPSF2 CRACDL CRCP CREB1 CRIM1 CRYBG3 CSE1L CSF3 CSNK1E CSNK1G3 CSNK2A1 CSPP1 CSRP1 CSRP2 CSTB CTBP2 CTCF CTDSP1 CTDSPL2 CTHRC1 CTNNA1 CTNND1 CTR9 CTSB CTSC CTSD CTSZ CTTNBP2NL CUL1 CUL2 CUL4B CUL5 CUX1 CWC15 CXCL10 CXCL11 CXCL12 CXCL2 CXCL3 CXCL8 CYB5A CYBA CYFIP1 CYP1B1 CYP20A1 CYRIB DAAM1 DAB2 DAG1 DAPK3 DBN1 DCAF5 DCAF6 DCAF7 DCHS1 DCP1A DCP2 DCTN6 DCXR DDB2 DDHD1 DDX17 DDX39B DDX3Y DDX42 DDX56 DEF8 DELE1 DENND3 DENR DGKE DGKZ DHPS DIAPH1 DIAPH2 DIDO1 DIPK1B DKC1 DLGAP4 DLL4 DNAJA1 DNAJB1 DNAJB12 DNAJB14 DNAJB9 DNAJC10 DNAJC8 DNASE1L3 DNMT1 DNTTIP1 DOCK1 DOCK4 DOCK6 DOCK9 DPM3 DPP8 DPYSL3 DST DTYMK DUSP22 DUSP23 DUSP5 DUSP6 DYNC1H1 DYNC1LI1 DYNLT3 DYRK1A DYSF EBP ECD ECE1 ECHDC1 ECHS1 EDN1 EEA1 EEF1B2 EFCAB14 EFNA1 EFNB1 EFR3A EGFL7 EGLN3 EHBP1L1 EHD2 EHMT1 EIF1AY EIF2AK1 EIF3A EIF4EBP1 EIF4EBP2 EIF4G1 EIF4G2 EIF4G3 ELK3 ELK4 ELOVL1 EMC3 EMCN EML1 ENAH ENDOD1 ENG ENPP2 EOGT EPB41L2 EPHA2 EPN2 EPRS1 EPS8 EPSTI1 ERAP2 ERBIN ERC1 ERGIC1 ERGIC2 ERLEC1 ESYT1 ETFA ETNK1 ETS1 EVA1B EVI5 EXOC1 EXOC3 EXOC5 EXOC6 FABP4 FABP5 FAM107A FAM111A FAM114A1 FAM120A FAM204A FAM234A FAM50A FAM91A1 FAR1 FBH1 FBLN2 FBP1 FBXL5 FBXO11 FBXO22 FBXO3 FBXW11 FCER1G FCHO2 FCHSD2 FCN3 FDFT1 FER FGD5 FGD6 FGL2 FHL1 FLI1 FLNA FMC1 FMNL3 FMR1 FN1 FNBP1 FNBP1L FNBP4 FNDC3A FNDC3B FOXC1 FOXF1 FRG1 FRY FRYL FSTL3 FTL FTSJ3 FUBP1 FUBP3 G3BP2 GADD45GIP1 GALNT1 GALNT15 GAPVD1 GASK1B GATA2 GBE1 GBP1 GBP2 GBP3 GBP4 GCC2 GCH1 GCHFR GDF15 GDI1 GGA1 GGT5 GIGYF2 GIT1 GLCE GLOD4 GLRX GLRX2 GLRX5 GLUD1 GLYR1 GMFG GMPS GNA14 GNAI1 GNAQ GNG11 GNG12 GNPTAB GNPTG GOLGA3 GOLGA5 GOLGB1 GOLIM4 GOLM2 GPALPP1 GPATCH2L GPATCH8 GPBP1L1 GPCPD1 GPIHBP1 GPN3 GPR107 GPR146 GPR4 GPX3 GPX4 GRK5 GSK3B GSPT1 GSTO1 GTF2B GTF2F1 GTF2H1 GTF2I GYPC H1-0 H1-10 H1-2 H2AC6 H2AJ H2AX H4C3 HACD3 HAGH HAPLN3 HAPSTR1 HAS2 HBB HBS1L HDAC1 HDAC2 HDGFL3 HECA HECTD1 HECW2 HELZ2 HERC1 HERC2 HERC4 HES1 HEY1 HHEX HIF3A HILPDA HINT2 HINT3 HIPK3 HLA-B HLA-DMA HLA-DPA1 HLA-DPB1 HLA-DQA1 HLA-DQB1 HLA-DRA HLA-DRB1 HLA-DRB5 HMGA1 HMGXB3 HMOX2 HNRNPAB HNRNPL HNRNPLL HNRNPR HNRNPU HOOK3 HP1BP3 HPGD HSD17B4 HSPA12B HSPA4 HSPBP1 HTATSF1 HUWE1 HYCC2 IAH1 IARS1 IARS2 IBTK ICE1 ICE2 ID1 ID3 IDO1 IDS IER3IP1 IFI44 IFI44L IFIH1 IFIT2 IFIT3 IFNAR1 IFNGR1 IFT27 IGF2R IGFBP3 IK IL13RA1 IL15 IL15RA IL18BP IL32 IL6 IL6ST IL7R ILK ILRUN IMPDH2 INF2 INO80C INO80D INO80E INSR IPO5 IPO7 IQGAP1 IRAK3 IRF2 IRF2BPL IRF9 ISG20 ITGA1 ITGA2 ITGA3 ITGA6 ITGAV ITGB1 ITGB1BP1 ITGB3BP ITPKC ITPR2 ITPRID2 ITPRIP ITSN2 IVNS1ABP IWS1 JADE1 JAG1 JAG2 JAK1 JAM3 JCAD JKAMP JOSD1 JPT1 KAT6A KBTBD2 KCMF1 KCTD10 KCTD20 KDM2A KDM5A KDM6B KDM7A KDR KEAP1 KIAA1217 KIAA1671 KIDINS220 KIF13A KIF1B KIF2A KIFBP KIFC3 KLC1 KLF11 KLF13 KLF3 KLHDC2 KLHL24 KLHL36 KLHL42 KLHL5 KMT2C KPNA1 KPNA3 KRIT1 KRT18 LACTB LAMA4 LAMP2 LAMTOR3 LAP3 LAPTM5 LARP4 LARP6 LARS1 LBR LCN6 LCORL LEPROT LEPROTL1 LGALS1 LGALS3 LIMA1 LIMCH1 LIMK2 LIMS1 LIMS2 LIN7C LIPA LMBRD1 LMO2 LNPEP LPCAT2 LPGAT1 LRATD2 LRPAP1 LRPPRC LRRFIP1 LSG1 LSM14A LTA4H LTN1 LTV1 LYL1 LYST LYVE1 LYZ MACF1 MACROH2A1 MAFK MAGED2 MAGEH1 MAGI1 MALL MALT1 MAN2C1 MAOA MAP1B MAP2K1 MAP3K2 MAP4 MAP4K4 MAP4K5 MAP7D1 MAPK11 MAPKAP1 MAPKAPK2 MBD2 MBNL1 MBNL2 MBOAT7 MBTPS1 MCC MCFD2 MDH1 MDK MDM2 MEAF6 MECP2 MED24 MED31 MEF2A MEOX1 MFAP1 MFNG MFSD6 MGP MIA3 MIER2 MIF MIGA1 MIMS2 MKLN1 MKRN1 MLKL MLLT6 MMP24OS MMP28 MMRN1 MOB2 MOB4 MORC3 MORF4L1 MORF4L2 MOSMO MPC2 MPDZ MPG MPHOSPH10 MPHOSPH6 MPP1 MPST MPZL1 MRPL17 MRPL19 MRPL22 MRPL23 MRPL36 MRPL39 MRPL41 MRPS10 MRPS18A MRPS22 MRPS28 MSL1 MSL3 MSMO1 MSN MSRB3 MT-ND4L MT-ND5 MT1A MT1E MT1M MT1X MT2A MTHFD1L MTHFD2 MTHFD2L MTLN MTMR12 MTMR2 MTMR6 MTURN MTUS1 MVP MX1 MXD4 MXRA7 MYC MYCT1 MYDGF MYH9 MYL12B MYL9 MYLIP MYLK MYO10 MYO6 MYO9A MYOF MYRIP MZT1 N4BP2L2 NAA38 NAA50 NAB1 NAE1 NAGK NAPG NARS1 NAV1 NBL1 NBN NCK1 NCKAP1 NCOA3 NCOR2 NDEL1 NDFIP1 NDFIP2 NDUFA12 NDUFA13 NDUFA2 NDUFA6 NDUFAF4 NDUFB7 NDUFS1 NDUFV3 NEDD4 NEDD4L NEK7 NELFCD NES NF1 NFATC1 NFKB1 NFYC NGLY1 NHLRC2 NHSL2 NIBAN2 NICOL1 NIN NINJ1 NIPSNAP2 NIPSNAP3A NKAP NME4 NMI NMRAL1 NNMT NOA1 NOC3L NOL4L NOP53 NOTCH1 NOVA2 NPEPPS NPTN NQO1 NR3C1 NRAS NRP1 NRP2 NSD1 NSL1 NSUN2 NT5C NT5E NTHL1 NTN4 NUB1 NUCLEOLIN NUDCD1 NUDT16 NUFIP2 NUMA1 NUMB NUP98 NUS1 OAF OAS1 OAS3 OCIAD2 OGA OGT OPA1 OSBPL8 OSTF1 OSTM1 OXSR1 PAFAH1B1 PAIP1 PAK1IP1 PAK2 PAM PANK3 PAPSS2 PARP12 PARP14 PBRM1 PBX1 PBX2 PCDH1 PCDH17 PCGF2 PCID2 PCM1 PCMTD1 PCNA PCTP PCYT1A PDCD10 PDCD2 PDCD6IP PDCL PDE8A PDGFB PDK4 PDLIM1 PDLIM3 PDLIM4 PDLIM7 PDS5A PDS5B PDZD8 PEAK1 PECAM1 PEDS1 PELO PEMT PERP PFDN6 PGM5 PGRMC2 PHACTR2 PHAX PHF20L1 PHF3 PHKB PHLDA3 PHLDB1 PIBF1 PICALM PIGK PIK3C2A PIK3C3 PIK3IP1 PIN4 PIP5K1C PJA2 PKN1 PKN2 PKN3 PLAAT4 PLAC9 PLAT PLAUR PLCB1 PLD3 PLEC PLEKHA1 PLEKHG1 PLEKHO2 PLK2 PLLP PLOD1 PLP2 PLS3 PLSCR4 PLXNA2 PLXND1 PMAIP1 PML PMPCA PNP PNRC1 PODXL POLK POLR2L PON2 POP4 PPCS PPDPF PPFIA3 PPIE PPIL4 PPIP5K2 PPM1A PPM1F PPP1R14A PPP2CB PPP2R5B PPP2R5C PPP4R1 PPP4R3A PPP4R3B PPP6R3 PPT1 PRDM1 PRDX3 PREX1 PREX2 PRKAA1 PRKAR1A PRKCE PRKCI PRKD2 PRKDC PRKX PRNP PRP4K PRPF6 PRPS1 PRPSAP1 PRRC2B PRX PRXL2A PSAP PSIP1 PSMB8 PSMB9 PSMC1 PSMD10 PSMD12 PSME3 PSME3IP1 PSME4 PSMG3 PTAR1 PTBP3 PTGDS PTGIS PTGS2 PTK2 PTPA PTPN11 PTPN12 PTPN14 PTPRA PTPRE PTPRG PTPRM PTTG1IP PUM2 PUM3 PURA PURB PVR PYCR2 PYM1 QKI RAB14 RAB27A RAB3GAP1 RAB6A RAB8B RAB9A RABEP1 RABGAP1 RAD21 RAI14 RAI2 RALA RALGAPB RAMAC RANBP2 RAP1A RAP2A RAPGEF1 RAPGEF2 RAPH1 RARA RASA4 RASGRF2 RASGRP3 RASSF8 RB1 RBCK1 RBL2 RBM42 RBMS2 RC3H1 RCAN1 RECQL REEP3 REEP5 RELA RELB RELL1 RESF1 REST RETREG2 REV3L RFLNB RGCC RGS12 RGS16 RGS3 RGS5 RHBDD2 RIGI RIN2 RIOK3 RIOX2 RIPK2 RLIM RMDN3 RMND5A RND1 RND3 RNF11 RNF114 RNF130 RNF141 RNF146 RNF19A RNF19B RNF216 RNF5 RNF6 ROBO1 ROBO4 ROCK2 ROMO1 RPA2 RPL10A RPL12 RPL13A RPL29 RPL32 RPL36 RPL5 RPL7A RPS12 RPS26 RPS27L RPS3 RPS3A RPS4X RPS4Y1 RPS6KA3 RPS6KB1 RPS9 RRAS2 RRP7A RSRC1 RSU1 RTL8A RTL8B RTN3 RUVBL1 S100A11 S100A4 S100A6 S100A9 SAFB SAMD4A SAMD8 SAMD9L SAMHD1 SAR1B SASH1 SCAMP1 SCFD1 SCGB1A1 SCPEP1 SCRN2 SCYL2 SDHA SEC14L1 SEC22B SEC24B SEC31A SECISBP2L SEL1L SELE SEMA3F SEMA3G SENP5 SERINC1 SERINC3 SERPINE2 SERPING1 SERTAD1 SETD2 SETD3 SETD7 SETX SF3A3 SF3B1 SFTPA1 SFTPA2 SFTPB SFTPC SGK1 SH2B3 SH2D3C SH3BP4 SH3D19 SH3KBP1 SHE SHFL SHOC2 SHROOM1 SHROOM4 SIAH2 SIPA1 SIPA1L2 SIRT1 SKA2 SKAP2 SKI SKIC3 SKIL SLAIN2 SLC12A2 SLC16A3 SLC20A1 SLC25A24 SLC25A28 SLC25A46 SLC26A2 SLC29A1 SLC2A3 SLC30A9 SLC35A3 SLC35A4 SLC35G2 SLC38A2 SLC39A10 SLC39A14 SLC3A2 SLC44A1 SLC44A2 SLC52A2 SLC6A4 SLC6A6 SLC75A1 SLFN11 SLFN5 SLK SLPI SLU7 SLX9 SMAD2 SMAD4 SMAD5 SMAD6 SMAD7 SMAD9 SMARCA2 SMARCA5 SMARCD1 SMC1A SMC3 SMC4 SMC5 SMC6 SMCHD1 SMIM15 SMIM29 SMNDC1 SMPD1 SMS SMURF2 SNAP29 SNAPC5 SNRK SNTB2 SNW1 SNX14 SNX4 SOCS1 SOCS2 SOCS4 SOD2 SORBS1 SORBS2 SOS1 SOS2 SP1 SP110 SP3 SPAG9 SPARC SPCS3 SPEN SPNS1 SPOCK2 SPP1 SPRY1 SPSB1 SPTAN1 SPTBN1 SPTLC1 SRD5A3 SRFBP1 SRGAP2 SRGAP2B SRGAP2C SRP54 SRPRB SSH2 SSR1 ST3GAL1 STAG2 STARD4 STAT5A STAT5B STC2 STIM2 STIP1 STK17A STK38L STK4 STRN3 STT3B STX11 STX12 STX5 STX7 STXBP3 STXBP6 SUCLG2 SUDS3 SUGP2 SULT1A1 SUPT16H SUPT20H SUZ12 SVBP SYAP1 SYNE1 SYNE2 SYNPO SYT11 TACSTD2 TAF1 TAF3 TAF7 TAGLN TANC1 TAOK1 TAOK3 TAP1 TAP2 TARS1 TASOR TASOR2 TAX1BP1 TBC1D1 TBC1D23 TBC1D4 TBC1D9 TBC1D9B TBCD TBX3 TCEA1 TCEAL3 TCEAL4 TCEAL8 TCEAL9 TCERG1 TCOF1 TEAD1 TEAD2 TEK TEN1 TENT2 TFDP2 TFPI TGFBR2 TGFBR3 TGIF1 THAP12 THBS1 TIA1 TIFA TIPARP TJP1 TLE1 TLN1 TLR4 TM4SF18 TM9SF2 TM9SF3 TMBIM6 TMED5 TMED7 TMEM100 TMEM115 TMEM123 TMEM128 TMEM140 TMEM150A TMEM167B TMEM181 TMEM184B TMEM204 TMEM223 TMEM243 TMEM245 TMEM43 TMEM47 TMEM54 TMEM60 TMEM87B TMF1 TMOD3 TMPO TMX3 TNFAIP2 TNFAIP3 TNFRSF10D TNFRSF12A TNFSF10 TNIP1 TNKS2 TNPO1 TNS1 TOP1 TOP2B TOR3A TOX2 TPM4 TPP1 TRAFD1 TRAM1 TRAPPC2L TRIAP1 TRIM13 TRIM22 TRIM25 TRIM33 TRIM47 TRIM8 TRIO TRIP11 TRIP12 TRNT1 TSC22D3 TSFM TSNAX TSPAN12 TSPAN14 TSPAN18 TSPYL1 TTC14 TTC19 TTC3 TUBA1A TUBA4A TUBG1 TUBGCP2 TULP4 TUT4 TUT7 TWF2 TXLNA TXNRD1 TYMP TYROBP UACA UBA3 UBAP2L UBE2A UBE2G1 UBE2H UBE2K UBE2L6 UBE2Q2 UBE2V2 UBE3C UBE4A UBL3 UBLCP1 UBN1 UBR4 UBR5 UBXN7 UFL1 UFM1 UFSP2 UHMK1 UHRF2 UNC50 UQCC3 UQCC5 UQCR10 UQCRQ UROD USP12 USP25 USP3 USP33 USP34 USP39 USP47 USP48 USP53 USP7 UTP18 UTRN VAT1 VBP1 VCL VCP VEZF1 VEZT VIPR1 VMA21 VPS13A VPS13C VPS13D VPS26A VPS29 VPS35 VPS37A VPS37B WAPL WARS1 WASHC4 WBP11 WDFY1 WDR1 WDR26 WDR82 WRNIP1 WWC2 WWC3 WWP1 WWTR1 XAF1 XBP1 XIAP XPC XPO1 XPOT XPR1 XRN1 YARS1 YES1 YIF1A YJU2B YLPM1 YPEL2 YPEL3 YTHDC1 YTHDC2 YTHDF1 YTHDF3 YWHAH YWHAZ YY1AP1 ZBED1 ZBTB38 ZC3H13 ZC3H14 ZC3H7A ZC3HAV1 ZDHHC20 ZEB1 ZFAND5 ZFC3H1 ZFHX3 ZFR ZFX ZFYVE16 ZHX1 ZKSCAN1 ZMAT3 ZMIZ1 ZMPSTE24 ZMYM4 ZMYND11 ZNF146 ZNF148 ZNF267 ZNF331 ZNF385D ZNF593 ZNF644 ZNF770 ZNF800 ZNF90 ZNFX1 ZRANB2 ZSWIM6 ZSWIM7 ZYX
